Gene lists read by software from the paper's tables and supplementary files (Rummagene). Names were converted to human gene symbols, whatever the organism studied; row order is not kept.

Genes (8): MTF1 NQO1 MT1G MT4 MT1E MT3 MT1A GCLC
Column: 1477-7819-11-199.pdf-1-Gene; 1477-7819-11-199.nxml--Gene
Caption: respectively, and there was no difference in lung cancer compared with cancer-surrounding tissues (Table **2**)  Expression of MT isoforms in lung cancers and cancer-surrounding tissuesa,bMT-1AMT-1EMT-1GMT-2AMT-3MT-4MTF1

Genes (5): MTF1 MT4 MT1E MT1G MT1A
Column: 1477-7819-11-199.nxml--Unnamed_0

Paper: PMC3765715
